Source: Rummagene, which extracts columns of genes from supplementary tables. Genes are given as human symbols even where the study used another organism, and not in the table's order.

Genes (19): CD2 CD3D CD3E GPR183 IL7R KLRB1 LDHB LEPROTL1 LTB NCOR2 NDFIP1 RORA RPL22 RPL34 RPS20 RPS3A SARAF SPOCK2 TPT1
Column: elife-97201-supp1.docx-0-T_cells

Genes (20): CCL4 CCL4L2 CCL5 CD8A CD8B CMC1 CST7 CTSW GZMA GZMB GZMH GZMK GZMM HCST IFNG KLRD1 NKG7 PIK3R1 PRF1 XCL2
Column: elife-97201-supp1.docx-0-NK_cells

Genes (18): BANK1 CD37 CD74 CD79A CD79B CD83 HLA-DPA1 HLA-DPB1 HLA-DQA1 HLA-DQB1 HLA-DRA HLA-DRB1 LY9 MEF2C MS4A1 RALGPS2 TNFRSF13C VPREB3
Column: elife-97201-supp1.docx-0-Native_B_cell

Genes (20): APOC1 APOE C1QA C1QB C1QC CCL3 CCL3L1 CST3 CTSB CTSD CXCL2 CXCL3 FTL HLA-DRA HLA-DRB1 IFI30 IL1B LYZ SPP1 TIMP1
Column: elife-97201-supp1.docx-0-Monocyte

Genes (12): DERL3 FKBP11 HERPUD1 HSP90B1 JCHAIN MZB1 PRDX4 SEC11C SSR4 TNFRSF17 TXNDC5 XBP1
Column: elife-97201-supp1.docx-0-Plasma_cell

Genes (18): ALOX5AP BCL2A1 CCL3L1 CMTM2 COXFA4L3 CSF3R CXCL8 FCGR3B G0S2 IFITM2 LST1 MNDA NAMPT PTGS2 S100A8 S100A9 SLC25A37 SOD2
Column: elife-97201-supp1.docx-0-Neutrophil_cell

Genes (20): CD14 CD163 CSTA CTSS CYP1B1 FCN1 FPR1 GCA IL1R2 LYZ MNDA PLBD1 S100A12 S100A8 S100A9 SERPINA1 SERPINB1 SLC11A1 THBS1 VCAN
Column: elife-97201-supp1.docx-0-Monocyte_CD16-

Genes (20): C1QA C1QB C1QC CD163 CD5L CFD CST3 CTSB FCGRT FTL HMOX1 LIPA MARCO MS4A6A MS4A7 PDK4 SDC3 SELENOP SLC40A1 VCAM1
Column: elife-97201-supp1.docx-0-Monocyte_CD16

Genes (18): ATP1B1 CCDC88B CD55 CSTB FABP1 GGCX HMGCS1 ID1 IFITM1 LRRC75A RPL22L1 RPL34 RPL4 S100A6 SCD TGFBI TNFRSF6B VEGFA
Column: elife-97201-supp2.docx-0-Tumor

Genes (20): ADM B2M CKB FCGBP GUCA2A HLA-B HLA-C ITLN1 KRT19 MALL MT-CO1 MXD1 MYO15B PLAC8 SDCBP2 SECTM1 SELENOP SLC26A2 TSPAN1 ZG16
Column: elife-97201-supp2.docx-0-Normal_epithelium

Genes (20): A1BG AHSG ALB AMBP APOA1 APOA2 APOC3 CYP2E1 CYP3A4 FGA FGB FGG GC HP HRG MT-ATP8 ORM1 ORM2 RBP4 ST6GAL1
Column: elife-97201-supp2.docx-0-Hepatocytes

Genes (13): C3AR1 CD27 CORO1A CXCR4 DERL3 JAK3 JCHAIN LTB MZB1 NCOR2 TBC1D10C TXNDC5 TYMP
Column: elife-97201-supp2.docx-0-Lamina_propria

Genes (20): C1R C3 CD93 COL1A1 COL1A2 COL3A1 COL4A1 COL4A2 COL5A1 COL5A2 CTSK ENG FSTL1 HSPG2 IGFBP7 MCAM MMP11 MMP2 SERPINF1 SPARC
Column: elife-97201-supp2.docx-0-Fibroblast

Genes (20): ACTA2 ACTG2 ANGPTL2 AOC3 CALD1 CNN1 CSRP1 DES FLNA FLNC GREM2 MYH11 MYL9 MYLK PDE5A SELENOM SYNPO2 TAGLN TNS1 TPM2
Column: elife-97201-supp2.docx-0-Smooth_muscle

Genes (19): CD8A CD8B CRTAM CXCR4 GZMK HLA-DPB1 HLA-DRB1 IL7R LYAR RGCC RPL13A RPL23A RPS16 RPS2 RPS20 TRAT1 TUBA4A YBX3 ZFP36L2
Column: elife-97201-supp3.docx-0-Cluster_0

Genes (20): ADGRG1 CD247 CLIC3 CX3CR1 EFHD2 FCGR3A FGFBP2 GNLY GZMB GZMH HOPX KLRF1 LAIR2 MYOM2 NKG7 PLAC8 PRF1 PTGDS SPON2 TYROBP
Column: elife-97201-supp3.docx-0-Cluster_1

Genes (19): ATP6V0C BCL11B CD69 CRIP1 DNAJB1 EEF1G EGR1 EIF4A1 FOSB HSPA1B JUN KLRC3 KLRK1 LIME1 MIF NME2 NR4A1 RNASEK RPL17
Column: elife-97201-supp3.docx-0-Cluster_2

Genes (20): AREG CCL3 CD160 CEBPD CLIC3 CMC1 FCER1G GADD45B GSTP1 IL2RB IRF8 KLRB1 KLRC1 KLRF1 NFKBIA TAMALIN TLE1 TXK TYROBP XCL1
Column: elife-97201-supp3.docx-0-Cluster_3

Genes (16): ATP5F1E CD160 CORO1A GIMAP7 H4C3 HCST HLA-DRB5 ITGB2 MYL12A PLCG2 PLEKHF1 PSMB9 PSME2 RPS26 TMEM107 XCL2
Column: elife-97201-supp3.docx-0-Cluster_4

Genes (14): ANKRD28 CAPG CD52 CD55 IL7R ITGA1 JCHAIN LDLRAD4 MT-CYB PDE4D SMIM3 SPRY1 TMIGD2 TNFAIP3
Column: elife-97201-supp3.docx-0-Cluster_5

Genes (18): CREM EZR GRB7 H1-4 HLA-DQA1 LCP1 METRNL MT-ND6 NUCLEOLIN PDE4B PPP1R1B PTPRC REL RNF19A SLC2A3 TPM3 YPEL5 YWHAZ
Column: elife-97201-supp3.docx-0-Cluster_6

Genes (19): CCL20 CREM CTLA4 CXCL13 CXCR6 DUSP4 ENTPD1 FAM3C GAPDH GZMB LAYN NR3C1 PHLDA1 RBPJ SAMSN1 SNX9 SRGAP3 TNFRSF18 TNFRSF9
Column: elife-97201-supp3.docx-0-Cluster_7; elife-97201-supp4.docx-0-Other_NK_cell

Genes (19): CCL3 CD247 CLIC3 CMC1 CST7 FCER1G FCGR3A FGFBP2 GNLY GZMK HSPA6 ITGB2 KLRF1 NKG7 PLAC8 PLCG2 RPS26 SPON2 TYROBP
Column: elife-97201-supp4.docx-0-Resting_NK_cell

Genes (15): ATP6V0C EEF1G EGR1 EIF4A1 FOSB ITGA1 JUN KLRK1 LDLRAD4 LIME1 MT-ND4L MT2A RNASEK RPL17 TNFAIP3
Column: elife-97201-supp4.docx-0-Activated_NK_cell

Paper: PMC11466454
